Paper: PMC9421669
Gene lists read by software from the paper's tables and supplementary files (Rummagene). Names were converted to human gene symbols, whatever the organism studied; row order is not kept.

Column: ofa-0015-0590-s03.xlsx-Table_S3_SAT-Unnamed_9
Caption: ≤ p value <1 × 10−3 were presented in online supplementary Tables S1, S2, **S3**  Supplementary data  Click here for additional data file
Genes (123): P2RY1 HSD17B2 GLT1D1 TRPA1 KALRN CCSER2 BAIAP2 GRIK1 GTF3C6 GUCY1A2 PTPRD COBL CNTNAP2 ASAP1 TAFA1 SYNPR MBL2 TMTC2 TNR TMPRSS15 GFRA1 PLPP4 PRKAR2B NPAS2 ZNF45 TJP3 ASB16 OAT SIX2 DIAPH3 HIP1 RASGEF1C TRIM68 ACSS3 BMPER COL24A1 DCUN1D3 FSCB TTLL8 CSMD1 CDH9 C10orf90 BCAS1 UBTF CTNNA2 TSHZ2 PPP1R1C TDRP SLC14A1 CLEC14A TBL1XR1 FGFR2 HDAC5 GLIS3 STX8 SLIT3 C16orf78 NUP210 TRMT9B DCDC2C CEMIP2 GCOM1 TUSC1 CATSPER3 COL21A1 TOX2 MYO3B COL4A2 PTCHD4 CDYL2 SPATA13 DLC1 TNS1 CALML3 GAS1 CDH23 MMAA MSRA ANO4 KDM4C SORCS2 PITX1 AHNAK CERS4 PRDM1 FSHR MICAL3 SPEF2 GNG2 LINGO2 TUBGCP2 LRRC30 DAB1 UFM1 LRRC28 ADARB2 TLE2 MRM1 ALPK1 FBXO33 HROB BRSK2 ELOVL6 TMPRSS2 GALNT18 HABP2 TACR1 BTBD16 SLC39A6 CLDN24 CLIC5 SLC4A1 VAT1L ATP8A2 GABRR2 RP1 ZFPM1 CNGB3 CNBD1 EEF2KMT FAT2 PARP11 SNCAIP

Column: ofa-0015-0590-s01.xlsx-Table_S1_VAT-Unnamed_9
Caption: × 10−5 ≤ p value <1 × 10−3 were presented in online supplementary Tables **S1**  Supplementary data  Click here for additional data file
Genes (122): ZNF606 RPL38 FBXL17 COL22A1 GPR6 CUX2 CELF2 SGCZ TMEM63C RAC2 SYT16 DCUN1D3 CDCP1 BCAS1 NINJ2 GFRA1 UTRN KIF5B OR5H2 CCN2 OR5K3 GUCY1A2 GALNT18 SHPK OR10A3 TXNDC8 ITGB6 ZMAT4 CACNA2D3 CWC15 CDKAL1 FOXN3 ABAT ZBBX RBFOX1 KDM4C ADAMTS14 GLT1D1 IRF8 CPB1 ULK4 MTURN BCHE ALCAM SLC2A14 ADARB2 VWC2 CLEC4E CTNS RAB28 TECRL ANKS1B OS9 ADAM12 IGSF10 IQSEC3 TMEM71 NALF1 MACROD2 DISP3 NLRP10 DNMT3A DMXL1 C4orf51 SNCAIP SOBP MAGI2 LALBA SMIM31 ZBTB8A ZNF804B MEOX1 C19orf18 METTL4 ABI1 OPN5 CARTPT JADE1 SYT8 MMD2 LYLDT1 DCLK1 MAP1LC3C MYO16 HDAC11 SPRED1 INTU NDST4 FSHR FOXP1 SLC39A10 SDCCAG8 TRIM9 ZPBP ATP8A2 SPMIP7 SCAF11 C1orf52 UFM1 GALNTL5 E2F7 TUSC1 FTCDNL1 MAIP1 GRIP1 ATXN1 ZFPM2 NFIB AOAH ADGRV1 PTCHD4 C2orf69 NLRP11 PKIG NPY SH2D4B XCL1 CSMD1 FLRT2 LIG4 CAVIN4 SSTR4

Column: ofa-0015-0590-s02.xlsx-Table_S2_VAT_adj_BMI-Unnamed_9
Caption: 10−5 ≤ p value <1 × 10−3 were presented in online supplementary Tables S1, **S2**  Supplementary data  Click here for additional data file
Genes (128): GOT2 OS9 SHLD1 BCHE MGAT4C PIEZO2 RBFOX1 TNFSF18 ARHGEF25 CTTNBP2 NAALADL2 PDE7B DUSP4 CAMK2D LALBA PFDN4 ROBO2 LDAH THSD7A OR5K3 CNTN4 TMPRSS6 ATP2C2 MAGI1 SIGLECL1 CLEC4E MBL2 OR8S1 LRFN2 AIPL1 SLC2A14 DIPK2A CDCP1 KCNIP1 MSH6 LIN7B NCLN GFRA1 MYO10 NRG1 OR10H4 ZBTB32 ITGB6 TRAPPC12 COL4A1 MYO3B COBL SALL1 GDNF ORC1 LOXHD1 TMEM117 TCF7L2 BMP7 DLC1 CYYR1 ABI1 CAPN2 CARTPT C19orf18 NLRP11 ULK4 ADCY5 RBMS3 ARHGAP33 FASLG TENM2 LCMT1 TNRC18 CRTC3 ABCA13 ABAT ITPKC NINJ2 MUC5B TRH LRP1B RNF144A DUSP5 TIAM2 MYT1L PBX1 ARHGAP5 FGF12 TUSC1 ZMAT4 SEC16B AHR CXCL16 SNRNP70 CUX2 HOGA1 NELFA IL4I1 FOXP1 PRICKLE1 VAT1L GMDS DCC FTCDNL1 MICA PRDM1 SLC22A25 ADGRL3 NALF1 PRKCA BMPER GJD2 CDH13 OR2S2 SCNN1A KIF5C CTR9 TLL1 IGFBP2 SLIT1 RPS6KA2 SLC16A7 SLC35D4 PDE10A PPFIBP2 ABCC1 USH2A RYR2 MSI2 NDST4 BBC3 GOLGA6L1

Column: ofa-0015-0590-s07.docx-0-Gene_s
Caption: from previously published loci of abdominal adiposity [11, 12, 13, 14] (online suppl. Table **S6**)  Supplementary data  Click here for additional data file
Genes (11): KCNK9 RGS6 BBS9 SRFBP1 NGEF ADCY8 THNSL2 LYPLAL1 GLIS3 MLLT10 FTO

Column: ofa-0015-0590-s04.xlsx-Table_S4_VSR-Unnamed_9
Caption: p value <1 × 10−3 were presented in online supplementary Tables S1, S2, S3, **S4**  Supplementary data  Click here for additional data file
Genes (145): IMMP1L KIF5C FBXL7 MUC16 FIGN MYO10 INAFM1 SSTR2 DUSP4 NDST4 ROBO2 TMCO4 THUMPD3 ZNF558 CELF6 FBRSL1 AGR3 TACC1 ULK4 ERBB3 ZNF799 IPO5 METTL2A SCAMP4 SHLD1 PTPRE ADRA2A CRX DIPK2A CD109 SLC52A3 ACAA2 COBL PJA2 DNMT3A USP7 CSMD1 NAV2 RGS13 GLRX3 FCN1 SLIT1 SYT10 CTTNBP2 C1GALT1 PPTC7 SMIM21 HACE1 PARP6 METTL25B IFI44 UNCX SEC23B SGIP1 DORIP1 FSTL1 PRICKLE1 PRKN YKT6 PDGFB CDH23 CUX2 INTU TRHDE LALBA USHBP1 ZMAT4 BZW2 CACNA2D3 PIK3C2G LHFPL3 COL4A2 PPFIBP2 OR8S1 MOBP EYS PTPRB XRCC5 CYYR1 CTR9 RBPMS2 PPIL2 RAPGEF6 CEP112 AUTS2 SIRAL2 CDH13 LRRC8C SLC44A1 DHRS3 GRIP1 C5AR1 IL4I1 EVA1C NECTIN2 RAB27B ONECUT1 ABAT COL21A1 ZNF397 MYH14 CTNNB1 MED13L GMDS ACTL8 PDZD2 MSI2 PROSER3 SLC16A7 ANKRD50 KIF2B SOX9 AKAP6 CLEC4E SMCHD1 CACNG8 SMARCD3 OR5K2 DDC MYT1 PRR20B SHOX2 ADGRL3 PCDH1 LCMT1 ERFE HEXA GALNT18 MYO3B GALNTL5 PDSS2 ABCC1 HNRNPA3 SLC35D4 EPHA4 ZNF836 CACHD1 PDE4B ZNF624 ZFP64 IGFBP2 CBLB PTPN1 SLC6A6 TRIM42

Column: ofa-0015-0590-s05.xlsx-Table_S5_TAT-Unnamed_9
Caption: value <1 × 10−3 were presented in online supplementary Tables S1, S2, S3, S4, **S5**  Supplementary data  Click here for additional data file
Genes (131): METTL4 KALRN TNNT1 AHNAK RBMS3 CAVIN4 CSMD1 TMEM63C FAT2 SPATA13 TCP11L2 VWC2 TTC3 RP1 PCDH1 ASAP1 DMXL1 HSD17B2 SH2D4B BAIAP2 CNBD1 GFRA2 SNTN C4orf51 PDZD2 ADARB2 TNR SYNPR ATXN1 GABRR2 HABP2 SYT1 GOT2 MAT2B TLE2 IRF8 CDKAL1 PTCHD4 CPB1 LIG4 TUSC1 PALM2AKAP2 P2RY1 CCN2 ZFPM2 WDR49 CTNNA2 FGFR2 CARTPT MRM1 MMAA COBL TRIM9 DLC1 SGCZ OR5K3 BCAS1 FOXN3 SPRED1 SYT8 CCSER2 RAB28 IL6R ARAP2 MAP1LC3C HDAC11 DCLK1 CDCP1 FSHR ANKS1B TRMT9B DAB1 ATP8A2 SYT16 CLEC14A ABAT IQSEC3 IKZF1 UFM1 GALNTL5 COL22A1 DIPK2A FBXL17 GLT1D1 MEOX1 GFRA1 DISP3 TACR1 PTPRD SNCAIP TMEM71 ADAMTS14 NRDE2 GPR6 BMPER ZNF606 DCUN1D3 MSRA AK9 GALNT18 MICAL3 MAGI2 NPY SORCS2 GAS1 GUCY1A2 GRIK1 OPN5 MTHFS PSMC1 C19orf18 NLRP11 FOXP1 RAB27A NINJ2 XCL1 SMIM31 SMIM13 ADGRV1 ZNF804B ULK4 S100Z SLC39A10 NUP210 RAC2 SPMIP7 RXRA C10orf90 ZMAT4 KIT GCOM1
